Paper: PMC8774788
Source: Rummagene, which extracts columns of genes from supplementary tables. Genes are given as human symbols even where the study used another organism, and not in the table's order.

Column: genes-13-00030.nxml--Gene_Name
Caption: and downregulated DEGs along with their biological functions are provided in Table 1 and **Table 2**  Top 10 mRNAs that are upregulated in COVCAR cells in response to 2 mM metformin treatment compared to control as detected by RNA-seq analysis. Functions listed below are that of the protein encoded by the respective gene. FDR—false discovery rateMNR2SLC5A5TMEM82IHHIL19UNC45BCHRNB3CRABP-IRSAD2SLC6A17
Genes (8): CHRNB3, IHH, IL19, RSAD2, SLC5A5, SLC6A17, TMEM82, UNC45B
